Source: Rummagene, which extracts columns of genes from supplementary tables. Genes are given as human symbols even where the study used another organism, and not in the table's order.

Genes (543): AAAS, ABCA12, ABCB11, ABCB4, ABCC8, ACAD9, ACADM, ACADVL, ACAT1, ACOX1, ACSL4, ADA, ADAMTS13, ADAMTSL2, ADGRV1, AFF2, AGL, AGPS, AHI1, AIRE, ALDH3A2, ALDH5A1, ALDH7A1, ALDOB, ALG12, ALG2, ALG3, ALG6, ALG8, ALG9, ALMS1, ALPL, ALS2, AMACR, AMT, ANTXR2, AP1S2, AP3B1, APTX, AR, ARHGEF9, ARSA, ARSB, ARSL, ARX, ASL, ASPA, ASS1, ATM, ATP6V0A2, ATP7A, ATP7B, ATP8B1, ATR, ATRX, AUH, B4GALT1, BCKDHA, BCKDHB, BCOR, BCS1L, BLM, BLOC1S6, BRWD3, BTD, BTK, CA2, CASK, CASP10, CBS, CD19, CD247, CD3D, CD3E, CD3G, CD40LG, CDH23, CDKL5, CEP290, CFP, CFTR, CHRNA1, CHRND, CHRNG, CLCN5, CLCN7, CLDN1, CLDN19, CLN3, CLN5, CLN6, CLN8, CLRN1, COG1, COG7, COG8, COL17A1, COL1A1, COL1A2, COL4A3, COL4A4, COL4A5, COL6A1, COL6A2, COL6A3, COL7A1, COQ2, COQ8A, COQ9, COX10, COX15, COX6B1, CPS1, CPT1A, CPT2, CRLF1, CRTAP, CSTB, CTNS, CTSD, CTSK, CUL4B, CYP11A1, CYP11B1, CYP17A1, CYP27A1, CYP27B1, DBT, DCLRE1C, DCX, DDB2, DDC, DGUOK, DHCR24, DHCR7, DKC1, DLD, DLG3, DLL3, DMD, DMP1, DNAJC19, DNMT3B, DOCK8, DOK7, DOLK, DPAGT1, DPM1, DPYD, DSP, DYNC2H1, EDA, EDN3, EDNRB, EFEMP2, EFNB1, EGR2, EIF2AK3, ELP1, ENPP1, EPM2A, ERBB3, ERCC2, ERCC3, ERCC4, ERCC5, ERCC6, ERCC8, ESCO2, ETFA, ETFB, ETFDH, ETHE1, EVC, EVC2, F8, F9, FAH, FAM20C, FANCC, FAS, FASLG, FASTKD2, FBLN5, FERMT3, FGA, FGD1, FGD4, FH, FKRP, FKTN, FOLR1, FOXG1, FOXN1, FOXP3, FRAS1, FREM2, FTSJ1, FUCA1, G6PC1, G6PC3, G6PD, GAA, GALC, GALK1, GALT, GAMT, GBE1, GCDH, GCSH, GDAP1, GDI1, GFM1, GJB2, GJC2, GLA, GLB1, GLDC, GLE1, GNPTAB, GNRHR, GPC3, GRIK2, GSS, GTF2H5, HADH, HADHA, HADHB, HAMP, HAX1, HBB, HESX1, HEXA, HEXB, HGSNAT, HIBCH, HJV, HLCS, HMGCL, HPD, HPRT1, HSD11B2, HSD17B10, HSD17B3, HSD17B4, HSD3B2, HSPG2, HUWE1, HYCC1, ICOS, IDUA, IFNGR1, IFNGR2, IFT80, IGHMBP2, IKBKG, IL12B, IL12RB1, IL1RAPL1, IL1RN, IL2RG, INSR, INVS, IQCB1, ITGA6, ITGB4, IVD, JAK3, KCNJ1, KDM5C, L1CAM, LAMA2, LAMA3, LAMB2, LAMB3, LAMC2, LARGE1, LBR, LHCGR, LHX3, LIFR, LIG4, LMNA, LRP2, LRPPRC, LYST, MAN2B1, MBTPS2, MCOLN1, MECP2, MED12, MEFV, MFSD8, MGAT2, MID1, MKS1, MLC1, MMAA, MMAB, MMACHC, MMUT, MOCS1, MOCS2, MOGS, MPDU1, MPI, MPL, MPV17, MPZ, MRPS16, MRPS22, MT-ATP6, MT-ATP8, MT-CO1, MT-CO2, MT-CO3, MT-CYB, MT-ND1, MT-ND2, MT-ND3, MT-ND4, MT-ND4L, MT-ND5, MT-ND6, MTM1, MVK, MYD88, MYO5A, MYO7A, NAGLU, NAGS, NBN, NDP, NDUFA1, NDUFA7, NDUFAF2, NDUFAF4, NDUFS3, NDUFS4, NDUFS5, NDUFS6, NDUFS7, NDUFS8, NDUFV1, NEB, NEU1, NEUROG3, NHEJ1, NHLRC1, NHS, NLGN4X, NPC1, NPC2, NPHP1, NPHP3, NPHP4, NPHS1, NPHS2, NR5A1, NSD1, NSUN2, NTRK1, NUP62, OCRL, OFD1, OPA3, OPHN1, ORAI1, OSTM1, OTC, OXCT1, P3H1, PAH, PAK3, PANK2, PC, PCCA, PCCB, PCDH19, PDHA1, PDHX, PDP1, PDSS1, PDSS2, PEX1, PEX10, PEX12, PEX13, PEX26, PEX5, PEX7, PKHD1, PKLR, PLA2G6, PLCE1, PLEC, PLEKHG5, PLG, PLOD1, PLP1, PMM2, PMP22, PNPO, POLG, POMGNT1, POMT1, POMT2, POR, POU1F1, PPT1, PQBP1, PRF1, PROP1, PRPS1, PRSS12, PRX, PSAP, PTEN, PTH1R, PYGM, RAB23, RAB27A, RAB39B, RAB3GAP1, RAB3GAP2, RAG1, RAG2, RAPSN, RELN, RFT1, RNASEH2A, RNASEH2B, RNASEH2C, RPGRIP1L, RPL10, RPS6KA3, RRM2B, SACS, SAMHD1, SC5D, SCNN1A, SCNN1B, SCNN1G, SCO1, SCO2, SELENON, SFTPB, SFTPC, SGSH, SH2D1A, SHROOM4, SIL1, SLC12A1, SLC12A6, SLC16A2, SLC17A5, SLC22A5, SLC25A15, SLC25A20, SLC25A22, SLC26A2, SLC35A1, SLC35C1, SLC35D1, SLC37A4, SLC4A11, SLC6A8, SLC9A6, SMPD1, SMS, SNAP29, SOX3, SP110, SRD5A2, SRD5A3, ST3GAL3, ST3GAL5, STAT1, STIM1, STRA6, STX11, STXBP2, SUCLA2, SUCLG1, SUOX, SURF1, SYP, TAT, TBCE, TCF4, TCIRG1, TGM1, TH, TIMM8A, TK2, TLR3, TMEM67, TNFRSF11B, TPP1, TRAPPC9, TREX1, TRIM37, TSEN54, TSFM, TSHB, TSPYL1, TTPA, TUBA1A, TUFM, TUSC3, TYK2, TYMP, UBA1, UBE2A, UBE3A, UBR1, UNC13D, UNC93B1, UPF3B, UQCRB, UQCRQ, UROS, USH1C, USH1G, USH2A, VDR, VIPAS39, VLDLR, VPS13B, VPS33B, WAS, WNT10A, WNT3, WNT7A, XIAP, XPA, XPC, ZDHHC9, ZEB2, ZIC3, ZMPSTE24, ZNF469, ZNF711
Column: Table_1.XLSX-dx2-report-genes-ABCA3
Caption: Click here for additional data file

Genes (16): ARSA, CASP10, DOCK8, ERCC5, G6PC1, GJC2, LYST, MEFV, MYD88, NPHP3, OCRL, PEX26, RAB23, SP110, UBR1, UNC13D
Column: fimmu-07-00466.nxml--Patient
Caption: potential causative nucleotide changes needed to be further evaluated in each individual patient (Table **5**)  Gene variants confirmed by Sanger sequencing, functional assays and/or previous reportCD40LGBTKSTAT1JAK3MYD88PLDNDOCK8/CLEC7AUNC13DCASP10DOCK8TLR3ADAERCC6AP3B1PRF1ADAMTS13

Genes (15): ADA, ADAMTS13, AP3B1, BLOC1S6, BTK, CASP10, CD40LG, DOCK8, ERCC6, JAK3, MYD88, PRF1, STAT1, TLR3, UNC13D
Column: fimmu-07-00466.nxml--Gene

Paper: PMC5098274
